Paper: PMC13752171
Gene lists read by software from the paper's tables and supplementary files (Rummagene). Names were converted to human gene symbols, whatever the organism studied; row order is not kept.

Column: v1.xml-TABLE_2-Tissue
Genes (30): AQP3 CA2 CEP68 CH25H CMBL DHRS9 FCER2 FCRL2 FDXR GPR21 HECTD4 IL1R2 MACF1 MFAP5 MGA MIB1 MYCBP2 NMNAT2 PEG10 PIKFYVE RAPGEF6 RBPMS2 SCN3A SEC14L5 SETX SMG1 SOHLH2 TACSTD2 TARM1 VPS13B

Column: Table5.xlsx-Hub_Genes_Long-id; Table5.xlsx-Hub_Genes_Long-label; Table5.xlsx-Network_Nodes-label
Genes (60): AHSP BCL3 CCL3L1 CCL5 CD4 CLEC1B COL1A1 CSH1 CSH2 CST7 CTTN CXCL8 CXCR1 CYP19A1 EGR1 EGR2 ERBB2 ESAM FCGR3B FGF2 FOSB FOSL2 GNLY GP1BA GP6 GP9 GZMA GZMB GZMH HIF1A ICAM1 IL1B IL2RB ITGA2B ITGAM ITGB3 KCNJ15 KDR KIT KLRD1 LEP MMP9 NAMPT NFKBIA NKG7 NR4A3 PF4 PFKFB3 PRF1 PSG1 PSG3 PTGS2 PTPRC SELP SH2D1B TBX21 TFAP2A TGFB1 TREML1 ZEB1

Column: Table5.xlsx-Network_Nodes-id
Genes (149): AHSP ALAS2 ANK3 ANPEP AREG BCL3 CCL3L1 CCL4 CCL4L2 CCL5 CD160 CD34 CD36 CD4 CD83 CD9 CDH5 CGA CGB5 CHI3L1 CLDN5 CLEC1B CMTM5 COL1A1 COL1A2 COL3A1 CR1 CSH1 CSH2 CST7 CTTN CXCL12 CXCL2 CXCL8 CXCR1 CXCR5 CYP19A1 CYP4F3 DCN EGR1 EGR2 EGR3 EOMES EPB42 ERBB2 ESAM FCGR3A FCGR3B FGF2 FGFBP2 FOSB FOSL1 FOSL2 GFI1B GNLY GP1BA GP1BB GP6 GP9 GZMA GZMB GZMH HBA1 HBA2 HBB HBEGF HBG1 HBG2 HIF1A HSD3B1 ICAM1 IGF1 IL1B IL1R1 IL1R2 IL1RAP IL1RN IL2RB IL3RA ITGA2 ITGA2B ITGA4 ITGAM ITGB3 ITGB5 KCNJ15 KCNJ2 KDR KIT KLRC1 KLRC3 KLRD1 KLRF1 LEP LOC102723407 MMP2 MMP9 MPIG6B MYLK NAMPT NCAM1 NCR1 NFE2L2 NFKBIA NFKBIZ NKG7 NR4A2 NR4A3 PECAM1 PF4 PF4V1 PFKFB3 PGF PPBP PRF1 PSG1 PSG2 PSG3 PSG4 PSG5 PSG6 PSG8 PSG9 PTGS2 PTPRC S1PR5 SDC1 SELP SH2D1B SLAMF7 SLC2A3 SOCS3 TBX21 TFAP2A TGFB1 THBS1 TIGIT TIMP1 TLR2 TLR4 TNFRSF8 TREML1 TUBB1 VCAM1 VTN VWF XCL1 ZC3H12A ZEB1

Column: Table5.xlsx-Network_Edges-source
Genes (118): AHSP ALAS2 ANK3 ANPEP AREG BCL3 CCL3L1 CCL4 CCL4L2 CCL5 CD160 CD34 CD36 CD4 CD83 CD9 CDH5 CGA CGB5 CHI3L1 CLDN5 CLEC1B CMTM5 COL1A1 COL1A2 COL3A1 CR1 CSH1 CSH2 CST7 CTTN CXCL12 CXCL2 CXCL8 CXCR1 CXCR5 CYP19A1 CYP4F3 DCN EGR1 EGR2 EGR3 EOMES EPB42 ERBB2 ESAM FCGR3A FCGR3B FGF2 FGFBP2 FOSB FOSL1 GFI1B GNLY GP1BA GP1BB GP6 GP9 GZMA GZMB GZMH HBA1 HBA2 HBB HBEGF HBG1 HIF1A ICAM1 IGF1 IL1B IL1R1 IL1R2 IL2RB IL3RA ITGA2 ITGA2B ITGA4 ITGAM ITGB3 ITGB5 KCNJ15 KDR KIT KLRC1 KLRC3 KLRD1 KLRF1 LEP MMP2 MMP9 NCAM1 NCR1 NFKBIA NKG7 NR4A2 PECAM1 PF4 PF4V1 PFKFB3 PPBP PRF1 PSG1 PSG2 PSG3 PSG4 PSG5 PSG6 PSG8 PSG9 PTPRC SELP SH2D1B TBX21 THBS1 TLR2 TLR4 VCAM1 VTN

Column: Table5.xlsx-Network_Edges-target
Genes (120): ALAS2 CCL4L2 CCL5 CD36 CD4 CDH5 CGB5 COL1A1 COL1A2 COL3A1 CSH1 CSH2 CXCL12 CXCL8 CXCR1 CXCR5 DCN EGR2 EGR3 EPB42 ERBB2 ESAM FCGR3A FCGR3B FGF2 FOSB FOSL1 FOSL2 GNLY GP1BA GP1BB GP6 GP9 GZMA GZMB GZMH HBA1 HBA2 HBB HBEGF HBG1 HBG2 HIF1A HSD3B1 ICAM1 IGF1 IL1B IL1R1 IL1R2 IL1RAP IL1RN IL2RB IL3RA ITGA2 ITGA2B ITGA4 ITGAM ITGB3 ITGB5 KCNJ2 KDR KIT KLRC1 KLRD1 KLRF1 LEP LOC102723407 MMP2 MMP9 MPIG6B MYLK NAMPT NCAM1 NCR1 NFE2L2 NFKBIA NFKBIZ NKG7 NR4A2 NR4A3 PECAM1 PF4 PF4V1 PFKFB3 PGF PPBP PRF1 PSG1 PSG2 PSG3 PSG4 PSG5 PSG6 PSG8 PSG9 PTGS2 PTPRC S1PR5 SDC1 SELP SLAMF7 SLC2A3 SOCS3 TBX21 TFAP2A TGFB1 THBS1 TIGIT TIMP1 TLR2 TLR4 TNFRSF8 TREML1 TUBB1 VCAM1 VTN VWF XCL1 ZC3H12A ZEB1

Column: Table5.xlsx-Hub_Diagnostics-ppi_hub
Genes (43): AHSP CCL3L1 CCL5 CD4 CLEC1B COL1A1 CSH1 CSH2 CXCL8 CXCR1 EGR1 EGR2 ERBB2 FCGR3B FGF2 FOSB GNLY GP1BA GP6 GP9 GZMA GZMB GZMH HIF1A ICAM1 IL1B ITGA2B ITGAM ITGB3 KDR KIT KLRD1 LEP MMP9 NFKBIA PF4 PRF1 PSG1 PSG3 PTGS2 PTPRC SELP TGFB1

Column: Table5.xlsx-Full_Module_Nodes_Degree-gene
Genes (1843): A2M ABCA2 ABCA3 ABCA8 ABCB1 ABCC3 ABHD12 ABHD17C ABI3BP ABLIM1 ABLIM3 ACE ACER2 ACKR2 ACKR3 ACOXL ACSL1 ACSL4 ACTA2 ACTG2 ACTR3C ACVRL1 ADA2 ADAM12 ADAM19 ADAM33 ADAMTS12 ADAMTS14 ADAMTS15 ADAMTS18 ADAMTS2 ADAMTS3 ADAMTS5 ADAMTS9 ADAMTSL3 ADARB1 ADCY3 ADCY4 ADGRA2 ADGRF4 ADGRF5 ADGRG1 ADGRG3 ADGRG6 ADGRL1 ADGRL2 ADGRL3 ADGRL4 ADH1B ADHFE1 ADM ADRA2A ADRB2 ADRB3 AEBP1 AFAP1L2 AFF1 AFF2 AGPAT5 AGTR1 AHR AHSP AIF1L AK5 AKAP19 AKR1B15 ALAS2 ALDH1A1 ALDH3B2 ALOX12 ALOX5AP ALPK3 ALPL ALPP AMIGO2 ANGPT1 ANGPT2 ANGPTL1 ANGPTL2 ANGPTL4 ANK3 ANKFN1 ANKRD20A1 ANKRD24 ANKRD33 ANKRD36C ANKRD50 ANO1 ANO2 ANOS1 ANPEP ANTXR1 ANXA1 ANXA3 ANXA4 AOC3 AOX1 AP1S2 APLN APLNR APOBEC3A APOD APOLD1 AQP1 AQP10 AQP3 AQP9 ARAP2 AREG ARHGAP28 ARHGAP31 ARHGEF10 ARHGEF15 ARHGEF25 ARHGEF26 ARHGEF35 ARHGEF37 ARHGEF5 ARHGEF6 ARL10 ARMCX2 ARMH4 ARMS2 ARNT2 ARRDC4 ARSJ ASXL3 ATF3 ATG9B ATP1A2 ATP1B2 ATP2C2 ATP8A1 ATP8B2 ATP8B4 ATXN1 AXL B3GNT3 B3GNT5 B3GNT7 BAALC BAHCC1 BBOX1 BCAR3 BCL2 BCL2A1 BCL3 BCL6 BCL6B BEND2 BEST1 BEX3 BGN BICD1 BIN1 BIVM-ERCC5 BMP1 BMP4 BMP5 BMP6 BMPER BMX BOK BPGM BST2 BTNL9 BUB1B-PAK6 BZW2 C11orf52 C11orf96 C17orf58 C18orf54 C19orf33 C1QA C1QB C1QC C1QTNF7 C1R C1RL C1orf54 C2 C2orf72 C3 C3AR1 C4A C4B C4orf36 C5AR2 C7 CA1 CA10 CA4 CABP5 CACHD1 CACNA1C CACNA1H CACNA2D1 CADM3 CALCRL CALHM4 CALHM5 CAMSAP3 CAPG CAPN6 CAPS CARD10 CARD16 CASKIN2 CASP1 CASP10 CASS4 CATIP CAV1 CAVIN2 CAVIN3 CBFA2T3 CBR1 CCDC102B CCDC144A CCDC18 CCDC184 CCDC3 CCDC68 CCDC85A CCL3L1 CCL3L3 CCL4 CCL4L2 CCL5 CCM2L CCN2 CCND1 CCND2 CCNJL CCNL1 CCSAP CD109 CD14 CD160 CD163 CD163L1 CD177 CD200 CD200R1 CD209 CD248 CD274 CD28 CD300E CD300LG CD320 CD34 CD36 CD4 CD55 CD59 CD83 CD84 CD9 CD93 CD96 CDA CDC42EP2 CDH11 CDH13 CDH19 CDH3 CDH5 CDH6 CDKL1 CEACAM1 CEACAM4 CEBPB CEMIP CEP112 CEP170 CEP85 CERCAM CES1 CETP CFAP263 CFB CFD CFH CFI CGA CGB3 CGB5 CGB7 CGB8 CGNL1 CHAT CHCHD10 CHI3L1 CHN1 CHODL CHST2 CILK1 CITED4 CLDN1 CLDN11 CLDN16 CLDN19 CLDN23 CLDN4 CLDN5 CLDN7 CLDN8 CLEC14A CLEC1B CLEC2L CLEC3B CLEC4M CLEC5A CLIC3 CLIP4 CLMB CLMN CLMP CLTB CLU CMKLR1 CMTM5 CNGA1 CNN1 CNRIP1 CNTN4 CNTNAP3C COBLL1 COL11A1 COL14A1 COL15A1 COL16A1 COL17A1 COL18A1 COL1A1 COL1A2 COL3A1 COL4A1 COL5A1 COL5A3 COL6A1 COL6A2 COL6A3 COL8A1 COL8A2 COLEC10 COMMD3-BMI1 CORO2A CORO2B COX4I2 COXFA4L2 CP CPE CPED1 CPNE2 CPXM1 CPXM2 CR1 CRACD CREB3L1 CREB3L2 CREB5 CREM CRH CRHBP CRIP1 CRISPLD1 CRISPLD2 CRMP1 CRYAB CRYBG2 CSF1 CSF2RB CSF3R CSGALNACT2 CSH1 CSH2 CSHL1 CSPG4 CST6 CST7 CSTA CTDSPL CTHRC1 CTTN CUBN CX3CR1 CXCL1 CXCL12 CXCL14 CXCL2 CXCL5 CXCL8 CXCR1 CXCR5 CYB5R1 CYBB CYBRD1 CYP11A1 CYP19A1 CYP1B1 CYP24A1 CYP26B1 CYP4F3 CYSLTR1 CYSLTR2 CYTH4 CYTL1 CYYR1 DAAM2 DACH1 DACT1 DAPK1 DBNDD2 DCHS1 DCN DDIT3 DDR1 DDR2 DEFA1B DEFA3 DENND3 DEPDC1B DERL3 DES DGKG DHRS2 DIO3 DIPK1B DIPK2A DIPK2B DKK1 DKK3 DLC1 DLK1 DLL1 DLL4 DLX4 DMTN DNAAF9 DNAH2 DNAH8 DNAJB9 DOC2B DOCK2 DOCK4 DOCK6 DOK3 DOK6 DPPA4 DPT DPYSL3 DSEL DTNA DUSP2 DUSP4 DUSP6 DUSP8 DYNLT5 EBF1 EBF3 EBI3 ECE1 ECM1 ECRG4 ECSCR EDIL3 EDN1 EDNRA EDNRB EFEMP2 EFHD1 EFNB2 EFR3B EFS EGF EGFL6 EGFL7 EGFLAM EGR1 EGR2 EGR3 EHD2 EIF3CL ELAPOR2 ELF3 ELK1 ELK3 ELL2 ELN ELOVL2 ELOVL4 ELOVL7 EMILIN1 EMILIN2 EMP1 ENDOU ENPP1 ENPP2 ENTPD1 EOGT EOMES EPB41L2 EPB42 EPCAM EPHA1 EPHA3 EPHB2 EPHB6 EPS8L1 ERAP2 ERBB2 EREG ERG ERICH5 ERRFI1 ERV3-1 ERV3-1-ZNF117 ERVFRD-1 ERVV-2 ESAM ESR1 ETS1 ETS2 EVA1A EVC EVPL EXOC3L1 EXPH5 F13A1 F3 F8 FABP4 FABP5 FADS2 FAM107A FAM107B FAM124A FAM124B FAM135A FAM13C FAM156B FAM162B FAM167A FAM171A1 FAM171B FAM20A FAM3B FAM47E FAP FARP1 FAS FAT4 FBLN1 FBLN2 FBLN5 FBLN7 FBXL7 FCER1G FCGBP FCGR1A FCGR2A FCGR2B FCGR3A FCGR3B FCGRT FCN3 FCRL3 FCRL6 FDX1 FFAR2 FGD1 FGD5 FGF10 FGF12 FGF13 FGF2 FGF7 FGFBP2 FGFR1 FGFR3 FGL2 FHDC1 FIBIN FILIP1 FILIP1L FKBP2 FKBP5 FLI1 FLNA FLRT3 FLT1 FLT4 FMNL3 FMOD FNDC3A FOLR1 FOLR2 FOSB FOSL1 FOSL2 FOXF1 FOXF2 FOXO1 FOXS1 FPR2 FREM1 FRMD3 FRZB FSCN1 FST FURIN FXYD1 FXYD3 FXYD5 FXYD6 FZD2 FZD4 G0S2 GADD45B GADD45G GALNT15 GAS6 GASK1B GATA4 GATA6 GATM GBP4 GBP5 GCM1 GDA GDF11 GDF15 GDF6 GDNF GDPD1 GFI1B GFPT2 GFRA2 GH1 GH2 GIMAP1 GIMAP1-GIMAP5 GIMAP4 GIMAP5 GIMAP6 GIMAP7 GIMAP8 GJA3 GJA4 GJB5 GJB7 GJC1 GLDN GLRX GM2A GNA14 GNA15 GNAL GNAZ GNE GNG11 GNG2 GNGT1 GNLY GOLGA8B GP1BA GP1BB GP6 GP9 GPC3 GPC4 GPER1 GPIHBP1 GPNMB GPR132 GPR153 GPR161 GPR183 GPR34 GPR4 GPR75-ASB3 GPR78 GPR84 GPRC5B GPRC5C GPSM1 GPX7 GRAMD1B GRAMD2B GRAP GRAP2 GREM2 GRHL1 GRIP2 GRN GSPT2 GSTA3 GSTM1 GSTM3 GTSF1 GUCA2A GUCY1A1 GUCY1A2 GUCY1B1 GULP1 GYPC GZMA GZMB GZMH H1-2 H2AC6 H2BC12 H2BC21 H2BC4 H2BC5 H3C10 HAAO HACE1 HACL2 HAND2 HAPLN1 HAS3 HBA1 HBA2 HBB HBEGF HBG1 HBG2 HCAR3 HDAC9 HDGFL3 HECW2 HEG1 HEMGN HES2 HEY1 HEYL HGF HHEX HIF1A HIF3A HIGD1B HILPDA HIP1 HIPK2 HK2 HLA-A HLA-B HLA-DRB3 HLA-DRB4 HLA-DRB5 HLA-G HLF HLX HMCN1 HMGB3 HMGCLL1 HOPX HOXA10 HOXA11 HOXA13 HPGD HPGDS HPSE HPSE2 HRH2 HS3ST3B1 HSD11B1 HSD11B2 HSD17B1 HSD17B2 HSD3B1 HSPA12B HSPA6 HSPB1 HSPB6 HSPB8 HTR1B HTRA1 HTRA4 HYAL2 ICAM1 ICAM2 ICOSLG ID1 IDO1 IDO2 IFI27 IFI30 IFI44 IFI44L IFIT1 IFIT1B IFIT2 IFIT3 IFITM1 IFITM2 IFITM3 IFRD1 IGDCC4 IGF1 IGF2BP1 IGFBP2 IGFBP3 IGFBP4 IGFBP5 IGFBP7 IGSF3 IL12RB2 IL15RA IL16 IL1B IL1R1 IL1R2 IL1RAP IL1RN IL22RA2 IL2RA IL2RB IL2RG IL32 IL33 IL33R IL3RA ILDR2 INHA INHBA INKA2 INMT INSIG1 INSL4 INSR IRAG1 IRAK3 IRGQ IRS1 ISLR ISM1 ITGA1 ITGA2 ITGA2B ITGA4 ITGA5 ITGA9 ITGAM ITGB3 ITGB5 ITM2A ITPKB ITPR1 IVD JAM2 JAM3 JAZF1 JCAD JHY JPH2 JUN KANK3 KAZN KCNIP3 KCNJ15 KCNJ2 KCNJ8 KCNK3 KCNMA1 KCNS3 KCTD12 KCTD15 KDM6B KDR KIAA1549 KIAA1671 KIF21A KIF26A KIF26B KIF2A KIR2DS4 KIRREL1 KISS1 KIT KITLG KL KLF11 KLF2 KLF9 KLHL23 KLRC1 KLRC3 KLRD1 KLRF1 KMO KREMEN1 KRT14 KRT17 KRT19 KRT23 KRT7 KRT8 KRT81 KRT86 KYNU L1CAM LAD1 LAMA2 LAMA4 LAMB3 LAMC3 LARGE1 LASP1 LCP2 LDB2 LDLR LDLRAD4 LEF1 LEP LEPROTL1 LFNG LGALS12 LGALS13 LGALS14 LGALS9C LGI2 LGR6 LGSN LHFPL6 LHX6 LILRB5 LIMCH1 LIMD2 LIMK2 LIMS2 LINGO1 LIPE LIPG LIX1L LMOD1 LMTK1 LNPEP LOC102723407 LOC102723728 LOC107987433 LOXL2 LOXL3 LPAR1 LPAR6 LPCAT2 LPL LRCH2 LRG1 LRP11 LRP12 LRP6 LRP8 LRRC1 LRRC32 LRRC36 LRRC4 LRRC4B LRRC8C LRRC8E LRRK2 LRRN3 LRRTM2 LTBP2 LTBP4 LTF LTK LUM LURAP1L LVRN LY6G6C LY6G6F LYPD3 LYPD5 LYPD6 LYVE1 MAF MAFB MAFF MAFG MAGEA10 MAGEA4 MAGEH1 MAGEL2 MALL MAMDC2 MAN1C1 MAOA MAOB MAP1A MAP1B MAP1LC3C MAP3K7CL MAP3K8 MAPK11 MAPRE2 MAPRE3 MAPT MARCHF1 MASP1 MATN2 MATN3 MCAM MCC MCF2L MCTP1 MCTP2 MDGA1 MECOM MED12L MEF2A MEF2C MEOX2 MERTK METRNL MFAP2 MFAP3L MFAP4 MFAP5 MFGE8 MFNG MFSD2A MGAM MGAT1 MGLL MGP MICU3 MID2 MILR1 MISP3 MLC1 MME MMP11 MMP16 MMP2 MMP23B MMP25 MMP28 MMP9 MMRN1 MMRN2 MN1 MNMIP1 MOCOS MORN3 MOXD1 MPEG1 MPIG6B MRC1 MRC2 MRGPRE MRGPRF MS4A1 MS4A6A MS4A7 MSC MSLN MSN MSR1 MSRB3 MTDH MTMR4 MUC1 MUC15 MUC20 MX1 MX2 MXD1 MXRA5 MXRA7 MXRA8 MYBL1 MYCT1 MYH11 MYH14 MYL9 MYLK MYO10 MYO15B MYO1B MYOCD MYOM2 MYZAP NAIP NALCN NAMPT NAV3 NCALD NCAM1 NCCRP1 NCKAP1L NCKAP5 NCMAP NCR1 NDN NDNF NDRG4 NDUFC2-KCTD14 NECTIN3 NECTIN4 NEFL NEGR1 NELL2 NES NEURL1 NEURL1B NFASC NFATC1 NFE2L2 NFIB NFIX NFKBIA NFKBID NFKBIZ NGFR NHSL2 NIBAN1 NID1 NID2 NIPAL1 NIPAL4 NIPSNAP3B NKD1 NKG7 NLGN4X NLRP1 NLRP10 NLRP2 NMNAT2 NMUR1 NNAT NOL4L NOMO3 NOS3 NOTCH1 NOTCH2NLA NOTCH2NLB NOTCH4 NOVA2 NPAS2 NPDC1 NPFFR2 NPIPA7 NPIPB3 NPR1 NPR3 NR2F1 NR4A1 NR4A2 NR4A3 NRARP NRCAM NRG1 NRGN NRN1 NRROS NSG1 NT5DC2 NTRK2 NUCB2 NXN NXPE3 OAS2 OLAH OLFM2 OLFML1 OLFML2A OLFML2B OLFML3 OPRK1 OR1A1 OR51E1 OR51E2 OSBPL10 OSMR P2RY1 P2RY14 P4HTM PABPC4L PACSIN3 PAG1 PAK3 PAK6 PALD1 PALM PALM3 PALMD PAM PAMR1 PANX2 PAPLN PAPPA PAPPA2 PAPSS2 PAQR7 PAQR8 PARM1 PARVB PCDH10 PCDH12 PCDH17 PCDH18 PCDHAC2 PCDHGA12 PCDHGA3 PCDHGA6 PCDHGA9 PCDHGB7 PCGF5 PCOLCE PCP4L1 PCSK6 PDE1C PDE2A PDE3A PDE4D PDE5A PDE6G PDE8B PDE9A PDGFRA PDGFRB PDGFRL PDLIM1 PDLIM2 PDPN PDZRN3 PEAK1 PEAR1 PECAM1 PEG10 PELI1 PER1 PF4 PF4V1 PFKFB3 PGAP3 PGCKA1 PGF PGM5 PGR PHLDA1 PHLDB1 PHYHIP PHYHIPL PIK3AP1 PIK3CG PIK3R3 PIM3 PIP5KL1 PITX2 PKIB PKNOX2 PKP1 PKP4 PLA1A PLA2G2A PLA2G4C PLA2G5 PLAC1 PLAC8 PLAGL1 PLAT PLAU PLAUR PLB1 PLCB2 PLCB4 PLCG1 PLCL1 PLCL2 PLEKHA6 PLEKHB1 PLEKHG6 PLEKHH1 PLEKHH2 PLIN2 PLIN4 PLIN5 PLPP2 PLPPR4 PLS3 PLSCR4 PLTP PLVAP PLXNA4 PLXNC1 PLXND1 PMP22 PNMA1 PODN PODXL POGLUT3 POPDC1 POR POU2F3 PPAN-P2RY11 PPBP PPIF PPL PPM1L PPP1R14A PPP1R14C PPP1R15B PPP1R16B PPP1R3B PPP1R3C PRDM1 PRDM6 PRDX5 PRELP PREX1 PREX2 PRF1 PRG2 PRICKLE2 PRKAG2 PRKAR2B PRKCA PRKCZ PRKG1 PROCR PROK1 PROK2 PROM1 PROS1 PRR16 PRR5L PRRG4 PRRX1 PRSS23 PRSS8 PRUNE2 PRX PRXL2B PSCA PSG1 PSG11 PSG2 PSG3 PSG4 PSG5 PSG6 PSG8 PSG9 PTCRA PTGDS PTGER2 PTGFR PTGFRN PTGS1 PTGS2 PTN PTP4A3 PTPN13 PTPRB PTPRC PTPRD PTPRE PTPRT PTX3 PWP2 PWWP3B PXDN QSOX1 R3HCC1L RAB11FIP5 RAB17 RAB3B RAB6B RAI1 RAI2 RAMP2 RAMP3 RANBP3L RAP1GAP RAP2A RAPGEF5 RARB RASA1 RASA3 RASA4 RASA4B RASGEF1B RASGRF2 RASGRP1 RASGRP2 RASGRP3 RASIP1 RASL12 RASSF7 RBP7 RBPMS2 RCAN1 RCBTB2 RCSD1 RDH13 RELL1 RELL2 RELT RFLNB RFTN1 RFTN2 RGPD2 RGS18 RGS3 RGS5 RHOBTB1 RHOBTB3 RHOD RHOJ RHOU RHOV RIC3 RIMS3 RIPOR1 RIPOR2 RNASE1 RNF125 RNF150 RNF152 RNF17 ROBO2 ROBO4 ROR2 RPH3AL RPS6KA2 RSAD2 RSPO2 RSPO3 RTL1 RTL5 RUBCNL RUNX1 RUNX1T1 RYBP RYR2 S100A8 S100P S1PR1 S1PR5 SALL1 SAMD14 SAMD5 SAMD9 SAMD9L SAMHD1 SAMSN1 SAT1 SBSPON SC5D SCARF1 SCARF2 SCCPDH SCD SCN11A SCN4B SCN7A SCN9A SCNN1B SCP2 SCRN1 SCUBE2 SDC1 SDC2 SDC4 SEC14L1 SEC14L5 SELE SELENBP1 SELENOP SELP SEMA3A SEMA3B SEMA3E SEMA3G SEMA4A SEMA5A SEMA5B SEMA6B SEMA7A SEPTIN3 SEPTIN4 SEPTIN5 SERINC5 SERPINB2 SERPINE1 SERPINE2 SERPINI1 SESN3 SETBP1 SGMS2 SGPP1 SGSM1 SH2B3 SH2D1B SH2D3C SH2D5 SH3BGRL SH3BGRL2 SH3BP5 SH3RF3 SHANK3 SHC2 SHE SHROOM1 SHROOM4 SIGLEC1 SIGLEC6 SIL1 SIPA1L2 SIRPG SLA SLAMF1 SLAMF7 SLC12A7 SLC16A10 SLC16A3 SLC16A4 SLC19A2 SLC1A1 SLC22A3 SLC23A2 SLC24A3 SLC26A7 SLC28A2 SLC2A11 SLC2A3 SLC30A2 SLC35F2 SLC35G2 SLC38A1 SLC39A6 SLC39A8 SLC3A2 SLC41A2 SLC44A4 SLC49A4 SLC4A1 SLC4A10 SLC4A4 SLC5A6 SLC60A1 SLC6A12 SLC6A15 SLC6A2 SLC7A1 SLC7A2 SLC7A4 SLC7A5 SLC7A8 SLC9A4 SLC9A9 SLCO2A1 SLCO4A1 SLFN11 SLFN5 SLIT2 SLIT3 SMAD9 SMIM5 SMN2 SMOC2 SNAI2 SNCG SNRPN SNX10 SOBP SOCS3 SORBS2 SOS2 SOWAHC SOX17 SOX18 SOX5 SOX7 SPARC SPARCL1 SPDYE14 SPEG SPINK5 SPINT2 SPIRE1 SPIRE2 SPNS2 SPOCD1 SPOCK2 SPON1 SPON2 SPP1 SPRED1 SPRY1 SPTB SPTBN1 SPTBN2 SPTLC3 SPX SQSTM1 SRGN SRPX SSR4 SSTR1 ST18 ST3GAL1 ST3GAL4 ST6GAL1 ST6GALNAC3 ST8SIA6 STAB1 STARD9 STAT5B STBD1 STC1 STEAP4 STING1 STK3 STRA6 STS STX11 STXBP6 STYK1 SULF2 SULT1A1 SULT1A3 SULT1C4 SULT2B1 SVEP1 SYCE1 SYDE1 SYN2 SYNC SYNE1 SYNGR3 SYNM SYNPO SYNPO2 SYNPO2L SYT11 SYT12 SYT15 SYTL2 TAFA2 TAGLN TAL1 TAMALIN TANC1 TBC1D19 TBC1D3G TBCEL TBKBP1 TBX2 TBX21 TBX4 TBX5 TBXA2R TC2N TCF15 TCF21 TCF4 TCF7 TCHH TCIM TCL1A TCL1B TCN2 TEAD2 TECR TEK TENT5A TENT5C TESC TFAP2A TFPI TFPI2 TFRC TGFB1 TGFB1I1 TGFB2 TGFB3 TGFBI TGFBR2 TGFBR3 TGM2 THBD THBS1 THOP1 THRA THSD1 THSD7A THY1 TIE1 TIGIT TIMP1 TIMP2 TKTL1 TLCD4 TLL1 TLR2 TLR4 TLR7 TM4SF1 TM4SF18 TMC4 TMC7 TMCC2 TMED3 TMED7-TICAM2 TMEM100 TMEM108 TMEM119 TMEM158 TMEM170B TMEM176A TMEM176B TMEM204 TMEM229B TMEM40 TMEM54 TMEM88 TMOD1 TMPRSS13 TMTC1 TNC TNFRSF11A TNFRSF12A TNFRSF13C TNFRSF19 TNFRSF1B TNFRSF21 TNFRSF8 TNMD TNNT3 TNS1 TNS2 TNS4 TNXB TOX2 TP53INP2 TPBG TPM1 TPM2 TPPP3 TPST1 TREM1 TREML1 TREML2 TRIM40 TRIM58 TRIM62 TRPC6 TRPV2 TRPV6 TSC22D3 TSHZ1 TSHZ3 TSKS TSPAN18 TSPAN33 TSPAN5 TSPAN7 TSPAN9 TSPYL5 TSTD1 TTBK2 TTC28 TTC38 TTYH2 TTYH3 TUBA1A TUBA8 TUBB1 TUBB2B TUBB3 TUSC3 TWIST1 TXK TXNIP UCK2 UNC13D UNC5B UNC5C UPK1B UPP1 USHBP1 USP46 VANGL2 VASH1 VCAM1 VCAN VEGFC VGLL3 VIL1 VIM VIPR1 VIPR2 VSIG4 VSTM4 VTN VWA5A VWF WARS1 WDR86 WFDC1 WIPF1 WNT2 WNT2B WNT3A WNT7A XAF1 XCL1 XDH XKRX ZAP70 ZBTB16 ZBTB20 ZC2HC1C ZC3H12A ZCCHC24 ZEB1 ZEB2 ZFPM2 ZNF117 ZNF154 ZNF185 ZNF331 ZNF366 ZNF423 ZNF468 ZNF503 ZNF512 ZNF521 ZNF532 ZNF554 ZNF641 ZNF703 ZNF711 ZNF750 ZNF792 ZSCAN4 ZSWIM6

Column: Table5.xlsx-Full_Module_Edges-source
Genes (683): A2M ABLIM1 ACE ACER2 ACKR3 ACTA2 ACTG2 ACVRL1 ADAM12 ADAMTS2 ADAMTS3 ADAMTS5 ADCY3 ADCY4 ADGRA2 ADGRF5 ADGRL1 ADGRL2 ADH1B ADHFE1 ADM ADRA2A ADRB2 ADRB3 AFF1 AGTR1 AHR AHSP ALAS2 ALDH1A1 ALDH3B2 ALOX12 ALOX5AP ANGPT1 ANGPT2 ANGPTL1 ANGPTL2 ANGPTL4 ANK3 ANPEP ANTXR1 AOC3 AOX1 APLN APLNR APOD AREG ARHGAP31 ARHGEF25 ARHGEF6 ARMS2 ATF3 ATP1A2 ATP1B2 AXL B3GNT3 BAALC BCL2 BCL3 BCL6 BEST1 BGN BIN1 BMP4 BMP5 BMP6 BST2 BTNL9 C19orf33 C1QA C1QB C1QC C1R C1RL C2 C3 C3AR1 C4A C4B C7 CA1 CA4 CACHD1 CACNA1C CACNA1H CACNA2D1 CALCRL CARD16 CASP1 CASP10 CASS4 CAV1 CAVIN2 CBFA2T3 CCDC68 CCL3L1 CCL4 CCL4L2 CCL5 CCN2 CCND1 CD160 CD163 CD200R1 CD209 CD274 CD28 CD34 CD36 CD4 CD55 CD83 CD9 CD93 CDA CDH11 CDH19 CDH5 CES1 CETP CFH CFI CGA CGB3 CGB5 CHI3L1 CITED4 CLDN1 CLDN11 CLDN16 CLDN23 CLDN4 CLDN5 CLDN7 CLEC14A CLEC1B CLEC3B CLEC5A CLTB CMTM5 CNN1 CNTN4 COBLL1 COL11A1 COL14A1 COL15A1 COL16A1 COL17A1 COL18A1 COL1A1 COL1A2 COL3A1 COL4A1 COL5A1 COL5A3 COL6A1 COL6A2 COL6A3 COL8A1 COL8A2 COLEC10 COX4I2 CP CR1 CREB3L2 CREM CRH CRMP1 CRYAB CSF1 CSF2RB CSF3R CSH1 CSH2 CSPG4 CST7 CTTN CUBN CX3CR1 CXCL1 CXCL12 CXCL2 CXCL5 CXCL8 CXCR1 CXCR5 CYB5R1 CYBB CYP11A1 CYP19A1 CYP1B1 CYP4F3 CYSLTR1 CYSLTR2 CYTH4 DACH1 DACT1 DCN DDIT3 DDR2 DEFA1B DES DGKG DIO3 DIPK2A DKK1 DKK3 DLC1 DLK1 DLL1 DLL4 DMTN DNAH2 DOC2B DOCK2 DOCK6 DOK6 DPT DPYSL3 DTNA DUSP6 EBF1 EBF3 ECE1 EDIL3 EDN1 EDNRA EDNRB EFEMP2 EFNB2 EGFL7 EGR1 EGR2 EGR3 ELF3 ELN ELOVL2 ELOVL4 EMILIN1 ENDOU ENPP1 ENPP2 ENTPD1 EOMES EPB41L2 EPB42 EPCAM EPHA1 EPHB2 EPHB6 ERBB2 EREG ERVFRD-1 ESAM ESR1 ETS1 EVPL F13A1 F3 F8 FABP4 FABP5 FADS2 FAM20A FAS FAT4 FBLN1 FBLN2 FBLN5 FCER1G FCGR1A FCGR2A FCGR2B FCGR3A FCGR3B FCN3 FCRL3 FDX1 FFAR2 FGF10 FGF13 FGF2 FGF7 FGFBP2 FGFR1 FGFR3 FGL2 FILIP1 FKBP5 FLI1 FLNA FLRT3 FLT1 FLT4 FMNL3 FMOD FOLR2 FOSB FOSL1 FOXF1 FOXO1 FPR2 FSCN1 FST FURIN FZD2 FZD4 GAS6 GATA4 GATA6 GBP4 GCM1 GDA GDNF GFI1B GFPT2 GH1 GH2 GIMAP1 GIMAP4 GIMAP5 GIMAP6 GIMAP7 GJA4 GLDN GNA14 GNAL GNAZ GNG11 GNG2 GNGT1 GNLY GP1BA GP1BB GP6 GP9 GPC3 GPC4 GPER1 GPIHBP1 GPR34 GPX7 GRAMD1B GRAP GRAP2 GSTA3 GSTM1 GUCY1A1 GUCY1A2 GUCY1B1 GYPC GZMA GZMB GZMH H1-2 H2AC6 H2BC12 H2BC21 H2BC5 HAAO HAND2 HBA1 HBA2 HBB HBEGF HBG1 HDAC9 HEY1 HEYL HGF HHEX HIF1A HIPK2 HLA-A HLA-B HLA-DRB5 HLA-G HOXA10 HOXA11 HPGD HPGDS HPSE HSD11B2 HSD17B1 HSD3B1 HSPA12B HSPA6 HSPB1 HYAL2 ICAM1 ICAM2 ID1 IDO1 IDO2 IFI27 IFI44 IFI44L IFIT1 IFIT1B IFIT2 IFIT3 IFITM1 IFITM2 IFITM3 IGF1 IGFBP2 IGFBP3 IGFBP4 IGFBP5 IGFBP7 IL12RB2 IL15RA IL1B IL1R1 IL1R2 IL2RA IL2RB IL2RG IL32 IL33 IL33R IL3RA INHA INHBA INSR IRAK3 IRS1 ITGA1 ITGA2 ITGA2B ITGA4 ITGA5 ITGA9 ITGAM ITGB3 ITGB5 ITPKB ITPR1 JAM2 JPH2 JUN KAZN KCNJ15 KCNMA1 KCTD15 KDR KIF21A KISS1 KIT KITLG KLF2 KLF9 KLRC1 KLRC3 KLRD1 KLRF1 KMO KRT14 KRT19 KRT7 KRT8 LAMA2 LAMA4 LAMB3 LAMC3 LCP2 LDB2 LEF1 LEP LFNG LGALS13 LGALS9C LHX6 LIMS2 LINGO1 LIPE LIPG LMOD1 LOC102723407 LPAR1 LPAR6 LPCAT2 LPL LRP6 LRRC32 LRRC4B LRRK2 LRRTM2 LTBP2 LTBP4 LTF LUM LYVE1 MAF MAFF MAGEH1 MAGEL2 MAN1C1 MAOA MAOB MAP1A MAP1B MAPK11 MAPRE2 MAPRE3 MAPT MCAM MECOM MEF2A MEF2C MEOX2 MERTK MFAP2 MFNG MGP MMP16 MMP2 MMP9 MMRN1 MMRN2 MOCOS MRC1 MS4A1 MS4A6A MSN MSR1 MUC1 MX1 MX2 MYH11 MYL9 MYLK MYOCD NAIP NCAM1 NCKAP1L NCR1 NDN NECTIN3 NES NFASC NFATC1 NFIB NFKBIA NGFR NID1 NKG7 NLGN4X NLRP1 NNAT NOS3 NOTCH1 NPR1 NR4A2 NTRK2 OAS2 OLFML3 PAK6 PAPPA PAPSS2 PCDH12 PDE2A PDE5A PDGFRA PDGFRB PDPN PEAR1 PECAM1 PF4 PF4V1 PFKFB3 PGR PIK3CG PIK3R3 PITX2 PLA2G2A PLA2G4C PLAT PLAU PLAUR PLB1 PLCB2 PLCB4 PLCG1 PLIN2 PLXNA4 PLXNC1 PLXND1 PMP22 PODXL PPBP PRF1 PRICKLE2 PRKAG2 PRKCA PRKCZ PRKG1 PROCR PROM1 PSG1 PSG11 PSG2 PSG3 PSG4 PSG5 PSG6 PSG8 PSG9 PTN PTPRB PTPRC RAMP2 RAMP3 RAP1GAP RASGRP1 ROBO2 ROBO4 ROR2 RSAD2 RSPO3 RUNX1 RUNX1T1 RYR2 SALL1 SAMD9 SAMD9L SCARF1 SCN11A SCN4B SCN7A SDC2 SDC4 SELE SELP SEMA3A SEMA3B SEMA5A SEPTIN3 SERPINB2 SERPINE1 SERPINE2 SGMS2 SH2D1B SHC2 SLC30A2 SLC38A1 SLC3A2 SLC7A1 SLC7A5 SLIT3 SNAI2 SOCS3 SOX17 SPP1 SPTB SPTBN2 STS STX11 TAGLN TAL1 TBX21 TEK TGFB1 TGFB2 TGFB3 THBS1 THY1 TIE1 TLR2 TLR4 TMEM176A TMOD1 TNXB TREM1 TRPC6 TUBA1A TUBA8 TUBB3 VCAM1 VIM VIPR1 VTN ZEB1

Column: Table5.xlsx-Full_Module_Edges-target
Genes (742): ABLIM3 ACTG2 ADGRL1 ADRB3 AGTR1 ALAS2 ALDH1A1 APLN APLNR ARNT2 ATP1B2 BMP1 BMP4 BMP6 BMPER C1QB C1QC C1R C2 C3 C3AR1 C4A C4B CA1 CACNA1C CACNA1H CACNA2D1 CASP1 CASP10 CASS4 CAV1 CAVIN2 CAVIN3 CCL4L2 CCL5 CCN2 CCND2 CD163 CD209 CD28 CD34 CD36 CD4 CD59 CD93 CDH13 CDH19 CDH5 CDH6 CEACAM1 CEBPB CEP170 CES1 CFB CFD CFH CFI CGB3 CGB5 CGB8 CLDN16 CLDN23 CLDN4 CLDN5 CLDN7 CLDN8 CLEC14A CLEC4M CNN1 COL14A1 COL15A1 COL16A1 COL18A1 COL1A1 COL1A2 COL3A1 COL4A1 COL5A1 COL5A3 COL6A1 COL6A2 COL6A3 COL8A1 COL8A2 COXFA4L2 CP CR1 CREB5 CRH CSF1 CSF3R CSH1 CSH2 CSHL1 CSTA CTHRC1 CX3CR1 CXCL12 CXCL14 CXCL8 CXCR1 CXCR5 CYBB CYP24A1 CYP26B1 CYSLTR1 CYSLTR2 DAPK1 DCN DDR2 DEFA1B DEFA3 DKK1 DKK3 DLC1 DLK1 DLL4 DNAH8 DOCK6 DPT DPYSL3 DTNA EDN1 EDNRA EDNRB EFEMP2 EFNB2 EFS EGF EGR1 EGR2 EGR3 EHD2 ELL2 ELN EMILIN1 EOGT EPB42 EPCAM EPHA3 ERBB2 EREG ERRFI1 ERVFRD-1 ESAM ESR1 F13A1 F3 F8 FABP4 FABP5 FADS2 FAS FBLN2 FBLN5 FCER1G FCGR1A FCGR2A FCGR2B FCGR3A FCGR3B FCGRT FCN3 FDX1 FGF10 FGF13 FGF2 FGF7 FGFR1 FGFR3 FGL2 FKBP5 FLNA FLRT3 FLT1 FLT4 FMOD FOLR2 FOSB FOSL1 FOSL2 FOXF1 FOXF2 FOXO1 FSCN1 FST FURIN FXYD1 FXYD6 FZD2 FZD4 GAS6 GATA4 GDA GDF11 GDNF GFRA2 GH1 GH2 GIMAP4 GIMAP5 GIMAP6 GIMAP7 GIMAP8 GJC1 GNA14 GNAL GNG11 GNG2 GNGT1 GNLY GP1BA GP1BB GP6 GP9 GPC4 GPER1 GPR183 GPR84 GPX7 GRAMD2B GSTA3 GSTM1 GUCY1A1 GUCY1A2 GUCY1B1 GYPC GZMA GZMB GZMH H2BC12 H2BC21 H2BC4 H2BC5 H3C10 HACL2 HAND2 HAPLN1 HBA1 HBA2 HBB HBEGF HBG1 HBG2 HDAC9 HEMGN HEY1 HEYL HGF HIF1A HIGD1B HIP1 HK2 HLA-A HLA-B HLA-G HMCN1 HOXA11 HOXA13 HPGDS HRH2 HSD11B2 HSD17B1 HSD17B2 HSD3B1 HSPA6 HSPB1 HSPB8 HTR1B HTRA1 HTRA4 ICAM1 ICAM2 ID1 IDO1 IDO2 IFI44 IFI44L IFIT1 IFIT1B IFIT2 IFIT3 IFITM1 IFITM2 IFITM3 IGF1 IGFBP2 IGFBP3 IGFBP4 IGFBP5 IGFBP7 IL12RB2 IL16 IL1B IL1R1 IL1R2 IL1RAP IL1RN IL2RA IL2RB IL2RG IL33 IL3RA INHBA INMT INSR IRS1 ITGA1 ITGA2 ITGA2B ITGA4 ITGA9 ITGAM ITGB3 ITGB5 JAM2 JAM3 JPH2 JUN KCNJ2 KCNJ8 KCNMA1 KCTD12 KDR KIT KITLG KL KLF2 KLRC1 KLRD1 KLRF1 KRT17 KRT19 KRT7 KRT8 KYNU L1CAM LAMA2 LAMA4 LAMB3 LAMC3 LCP2 LDB2 LEF1 LEP LFNG LGALS13 LIPE LIPG LMOD1 LOC102723407 LOXL2 LOXL3 LPAR1 LPAR6 LPL LRP6 LRRK2 LTBP2 LTF LUM LYPD6 LYVE1 MAF MAFB MAFF MAGEA4 MALL MAOA MAOB MAP1B MAP1LC3C MAPK11 MAPRE3 MAPT MASP1 MCAM MECOM MEF2A MEF2C MERTK MFAP2 MFAP4 MFAP5 MFGE8 MFNG MGAM MGAT1 MGP MME MMP11 MMP2 MMP9 MMRN2 MN1 MOCOS MPIG6B MRC1 MRC2 MS4A1 MS4A6A MS4A7 MSN MSR1 MUC1 MUC20 MX1 MX2 MXRA8 MYH11 MYL9 MYLK MYOCD NAIP NAMPT NAV3 NCALD NCAM1 NCKAP1L NCR1 NECTIN4 NEFL NEGR1 NES NFATC1 NFE2L2 NFIX NFKBIA NFKBIZ NGFR NID1 NID2 NKG7 NLGN4X NLRP1 NLRP2 NMUR1 NOTCH1 NOTCH4 NPR1 NR2F1 NR4A2 NR4A3 NRARP NRCAM NRG1 NTRK2 NUCB2 NXN OAS2 OR1A1 OR51E1 OR51E2 OSMR PACSIN3 PAPPA PAPSS2 PARVB PCDH10 PCDH12 PCDH17 PCDH18 PCOLCE PDE1C PDE2A PDE3A PDE4D PDE5A PDE6G PDE8B PDE9A PDGFRA PDGFRB PDPN PECAM1 PER1 PF4 PF4V1 PFKFB3 PGAP3 PGF PGR PIK3CG PIK3R3 PITX2 PKP1 PKP4 PLA2G2A PLA2G4C PLA2G5 PLAGL1 PLAT PLAU PLAUR PLCB2 PLCB4 PLCG1 PLIN2 PLPP2 PLS3 PLTP PLVAP PLXNA4 PLXND1 PMP22 PODXL POPDC1 POR POU2F3 PPBP PPL PPP1R14A PRELP PREX1 PRF1 PRG2 PRKAR2B PRKCA PRKG1 PROK1 PROM1 PROS1 PRSS23 PRSS8 PRX PSG1 PSG11 PSG2 PSG3 PSG4 PSG5 PSG6 PSG8 PSG9 PTGDS PTGER2 PTGFR PTGS1 PTGS2 PTN PTPN13 PTPRB PTPRC PTPRD PXDN RAMP2 RAMP3 RASA1 RCAN1 RCBTB2 RGS3 RHOD RHOJ ROBO2 ROBO4 ROR2 RPH3AL RPS6KA2 RSAD2 RTL1 RUNX1 RUNX1T1 RYR2 S1PR1 S1PR5 SAMD9 SAMD9L SAMHD1 SAT1 SCARF1 SCD SCN11A SCN4B SCN7A SCN9A SCP2 SDC1 SDC2 SDC4 SELE SELENOP SELP SEMA3A SEMA3E SEMA5B SEMA6B SEPTIN5 SERPINB2 SERPINE1 SERPINE2 SESN3 SETBP1 SGMS2 SGPP1 SH2B3 SHANK3 SHC2 SHROOM1 SIGLEC1 SLAMF1 SLAMF7 SLC23A2 SLC2A3 SLC39A6 SLC4A1 SLC4A4 SLC6A2 SLC7A1 SLC7A5 SLC7A8 SLC9A9 SLCO2A1 SLIT2 SLIT3 SMAD9 SNAI2 SNRPN SOCS3 SORBS2 SOS2 SOX17 SOX18 SOX7 SPARCL1 SPEG SPINT2 SPOCK2 SPP1 SPRED1 SPTB SPTBN1 SPTBN2 SPX SQSTM1 SSTR1 STAB1 STAT5B STING1 STS SULT1A1 SULT1C4 SULT2B1 SYNM SYNPO2 TAGLN TAL1 TBX2 TBX21 TBX4 TBX5 TBXA2R TCF15 TCF4 TCL1A TCN2 TEAD2 TEK TFAP2A TFPI TGFB1 TGFB2 TGFB3 TGFBI TGFBR2 THBD THBS1 THRA THSD7A THY1 TIE1 TIGIT TIMP1 TIMP2 TLR2 TLR4 TLR7 TMED3 TMEM119 TMEM176B TMEM204 TMOD1 TMTC1 TNC TNFRSF13C TNFRSF19 TNFRSF1B TNFRSF8 TNMD TNS1 TNS2 TNXB TPM1 TPM2 TPST1 TREML1 TREML2 TRPC6 TRPV2 TSC22D3 TSPAN33 TSPAN9 TTBK2 TUBA1A TUBB1 TUBB2B TUBB3 TXK TXNIP UCK2 UNC13D UNC5B UNC5C UPP1 USHBP1 VANGL2 VASH1 VCAM1 VCAN VEGFC VIM VIPR1 VIPR2 VSIG4 VTN VWF WARS1 WIPF1 WNT2 WNT2B WNT3A WNT7A XAF1 XCL1 XDH ZAP70 ZBTB16 ZC3H12A ZEB1 ZEB2 ZFPM2 ZNF423 ZNF521

Column: Table8.xlsx-Key_gene_models-Gene
Genes (30): AQP3 CA2 CH25H CMBL DHRS9 FCER2 FCRL2 FDXR GPR21 IL1R2 MACF1 MFAP5 MGA MYCBP2 NIBAN3 NMNAT2 PEG10 PIKFYVE RAPGEF6 RBPMS2 SCN3A SEC14L5 SETX SMG1 SOHLH2 TACSTD2 TARM1 VPS13B XG ZFP57
